Gene lists read by software from the paper's tables and supplementary files (Rummagene). Names were converted to human gene symbols, whatever the organism studied; row order is not kept.

Genes (5): ATG12 ATG14 ATG7 ULK1 WIPI1
Column: foae022.nxml-Table_4-Gene

Paper: PMC11305268
